Paper: PMC270675
Source: Rummagene, which extracts columns of genes from supplementary tables. Genes are given as human symbols even where the study used another organism, and not in the table's order.

Column: cc2171.nxml--Unnamed_0
Caption: sepsis among the study centers, varying from $65 162 (median $42 802) to $244 29**3**  Adjusted mean hospital charges and post-onset length of stay in patients with severe sepsisSiteC1C2C3C4C5C6C7C8
Genes (6): C7 C5 C6 C3 C2 C4A
